Paper: PMC7286471
Source: Rummagene, which extracts columns of genes from supplementary tables. Genes are given as human symbols even where the study used another organism, and not in the table's order.

Column: CAM4-9-4004-s004.docx-0-Gene
Caption: uncertain significance (VUS) were identified in 20 genes among 31 patients (17.5%, 31/177) (Table **S3**)  Table S3  Click here for additional data file
Genes (14): APC, ATM, BRCA1, BRCA2, BRIP1, CHEK2, MLH1, MSH2, MUTYH, PALB2, PMS2, POLD1, PTEN, RAD51D

Column: CAM4-9-4004-s003.docx-0-Gene
Caption: = 1; MITF (0.6%, N = 1); and NBN (0.6%, N = 1) (Table **S2**)  Table S2  Click here for additional data file
Genes (9): ATM, BRCA2, BRIP1, CDKN2A, CHEK2, MITF, MSH2, MUTYH, NBN

Column: CAM4-9-4004-s002.docx-0-Tested_patients_N
Caption: Hereditary Cancer Test. The panels used for each index case are described in Table **S1**  Table S1  Click here for additional data file
Genes (101): AIP, ALK, APC, ATM, AXIN1, AXIN2, BAP1, BARD1, BLM, BMPR1A, BRCA1, BRCA2, BRIP1, BUB1B, CASR, CDC73, CDH1, CDK4, CDKN1B, CDKN1C, CDKN2A, CEBPA, CEP57, CHEK2, CTNNA1, DICER1, DIS3L2, EGFR, EPCAM, ERCC4, FANCA, FANCB, FANCC, FANCD2, FANCE, FANCF, FANCG, FANCI, FANCL, FANCM, FH, FLCN, GALNT12, GATA2, GPC3, GREM1, HOXB13, HRAS, KIT, MAX, MEN1, MET, MITF, MLH1, MRE11, MSH2, MSH3, MSH6, MUTYH, NBN, NF1, NF2, NTHL1, PALB2, PDGFRA, PHOX2B, PMS2, POLD1, POLE, POT1, PRKAR1A, PTCH1, PTEN, RAD50, RAD51C, RAD51D, RB1, RECQL4, RET, RUNX1, SDHA, SDHAF2, SDHB, SDHC, SDHD, SLX4, SMAD4, SMARCA4, SMARCB1, SMARCE1, STK11, SUFU, TERT, TMEM127, TP53, TSC1, TSC2, VHL, WRN, WT1, XRCC2
